Gene lists read by software from the paper's tables and supplementary files (Rummagene). Names were converted to human gene symbols, whatever the organism studied; row order is not kept.

Genes (6): GAPDH, HDAC6, MAP4K4, MINK1, TNIK, TUBA4A
Column: 41419_2023_6395_MOESM7_ESM.xlsx-Sheet1-Unnamed_1
Caption: primers used for PCR and/or subcloning of cDNA or sgRNA are listed in Table **S6**  Table S6

Genes (434): ABCF3, ACAA1, ACOT7, ACTR1A, ADAR, ADH5, AGAP3, AHCY, AHCYL1, AHNAK, AK1, AKR1C1, ALDH4A1, ALDOC, ANKFY1, ANKRD50, ANXA1, ANXA2, ANXA5, ANXA6, APOBEC3C, APRT, ARCN1, ARF3, ARF5, ARHGDIA, ASNS, ASS1, ATP2A2, ATP2B1, ATP6V0D1, BCR, BLVRA, BUB3, CALD1, CAMSAP1, CANX, CAPN1, CAPZA1, CAPZB, CAV1, CBR1, CCAR2, CCND1, CCT4, CCT5, CCT7, CDC42, CDC42BPA, CEP170, CFL1, CHORDC1, CKAP5, CLIC1, CMPK1, CNKSR2, CNN3, CNOT1, CNOT12, COL6A1, COMT, COPA, COPB2, COPG1, COPS6, CORO1B, CORO1C, CPNE1, CPNE3, CRIP2, CRMP1, CRYAB, CRYBG3, CSDE1, CSNK1A1, CTBP1, CTNND1, CTPS1, CTTN, DAB2IP, DARS1, DBN1, DBNL, DDB2, DDX17, DDX39A, DDX39B, DDX3X, DDX5, DDX6, DHX29, DHX38, DHX9, DNAJA1, DNAJB1, DNM2, DPM1, DPYSL2, DPYSL3, DPYSL4, DRG1, DRG2, DSTN, DVL1, DVL2, DVL3, DYNC1H1, EDC4, EEF1A1, EEF1D, EFTUD2, EHD2, EHD4, EIF2AK2, EIF3D, EIF3E, EIF3I, EIF3L, EIF4A3, EIF4G1, EIF4G3, EIF5, EIF6, ELAVL1, EMD, ENC1, EPB41L2, EPB41L3, EPRS1, ESD, ESYT1, ESYT2, FAM120A, FARSB, FBL, FERMT2, FGF2, FKBP15, FLNA, FLNC, FSCN1, FXR1, FXR2, G3BP1, G6PD, GADD45A, GART, GCN1, GDI2, GET3, GFPT1, GLUL, GMIP, GMPPA, GNAS, GNB1, GPX1, GRHPR, GSN, GSTM2, GSTM3, GSTP1, HACD3, HARS1, HBA1, HBD, HBS1L, HCFC1, HDLBP, HK1, HNRNPA0, HNRNPA3, HNRNPH1, HNRNPH2, HNRNPH3, HNRNPL, HNRNPR, HNRNPU, HNRNPUL1, HSD17B4, HSPA4, HSPB6, HSPH1, HTRA1, IARS1, IFI44, IGF2BP2, ILF2, ILK, INA, IRF9, ISG15, ISL1, KALRN, KCTD12, KPNA2, LARP4, LASP1, LGALS1, LHX3, LMO7, LPXN, LRRC40, LRRC47, MAP1B, MAP2, MAP4, MAP4K4, MAPK1, MAT2A, MATR3, MGST3, MICAL1, MIF, MINK1, MRE11, MTCH2, MTHFD1, MTMR6, MVP, MX2, MYADM, MYD88, MYH10, MYH9, MYL12A, MYL6, MYO1B, NACA, NAGK, NAP1L4, NARS1, NCK2, NEK7, NES, NEUROG2, NIBAN2, NNMT, NONO, NPEPPS, NQO1, NSF, NSFL1C, NTPCR, NUDT21, NUMA1, NUP214, NXN, OAS1, OXSR1, PABPC1, PABPC4, PAFAH1B2, PAK2, PAPSS1, PARP4, PARVA, PCBP1, PCBP3, PCBP4, PCMT1, PCNP, PDLIM1, PDLIM5, PEBP1, PELO, PFKL, PFKM, PFKP, PHGDH, PKM, PLEC, PLIN3, POTEE, PPP1CA, PPP1CC, PRDX1, PRDX4, PRDX6, PRKAR2A, PRKDC, PRKRA, PSAT1, PSMA2, PSMA4, PSMA5, PSMA6, PSMB1, PSMB2, PSMB5, PSMC1, PSMC2, PSMC3, PSMD1, PSMD14, PSMD2, PSMD3, PSMD8, PSPC1, PTGES3L-AARSD1, PURB, PYGB, RAB10, RAB14, RAB3GAP2, RAB7A, RACK1, RAI14, RALY, RAN, RANBP2, RANBP9, RANGAP1, RAP1B, RBM4, RECQL, RIGI, RIN1, RNH1, RO60, RPL10, RPL11, RPL18, RPL18A, RPL28, RPL30, RPL35A, RPL9, RPS11, RPS12, RPS13, RPS15A, RPS20, RPS27A, RPS3, RPS3A, RPS4X, RPSA, RRAGB, RTCA, RTCB, RTN4, RUFY3, RUVBL1, RUVBL2, S100A11, S100A4, S100A6, SAR1A, SCRIB, SCRN1, SDHB, SEC13, SEC31A, SEC61A1, SERPINC1, SH3GLB1, SH3PXD2B, SLC75A1, SLFN5, SMARCA4, SMCHD1, SND1, SNX18, SNX3, SNX9, SORBS1, SORBS2, SPTAN1, SQSTM1, SRM, SRSF3, STAT1, STAT2, STAT3, STAU1, STAU2, STMN1, STRIP1, STRN, STRN3, STRN4, STXBP1, SUMO2, SVIL, SYNCRIP, TAGLN, TAGLN2, TALDO1, TANC2, TARDBP, TARS1, TIMP3, TJP1, TLN1, TMEM33, TMPO, TNPO1, TOP2B, TPD52L2, TPT1, TRAP1, TRIM22, TRIM25, TRIM28, TRIM3, TRIO, TUBA1A, TUBA1C, TUBA4A, TUBB, TUBB2B, TUBB3, TUBB4A, TUBB6, TXNL1, UBA1, UBA6, UBAP2L, UBP1, UGDH, UMPS, UPF1, UQCRC2, VARS1, VAT1, VDAC2, VIM, VPS51, WASHC5, WDR1, WIPI2, XRN1, ZC3HAV1
Column: 41419_2023_6395_MOESM5_ESM.xlsx-BioID2-Unnamed_4
Caption: to these two sets of data (Fig. 4B), including those known MINK1 interactors (Table **S4**)  Table S4

Paper: PMC10766628
